Paper: PMC6118248
Gene lists read by software from the paper's tables and supplementary files (Rummagene). Names were converted to human gene symbols, whatever the organism studied; row order is not kept.

Column: cmar-10-2871.nxml--Gene
Caption: investigated for stability. Finally, 48 mutations in 27 genes were included in following analysis (**Table 2**)  List of mutations analyzedACTN4ATAD3BATP6V1B1COL2A1CUL9EGFRERBB2EZH2FAM129AFCGBPHNF1AKRT33ALAMA4LY6G6DMAGEC1MAP3K19MDC1MDN1MEGF6MICBPTCH1PTPN23RBMXL3TAPBPTCF3TYK2WDSUB1ZNF462
Genes (28): ATAD3B, EGFR, TAPBP, MICB, KRT33A, EZH2, MAP3K19, HNF1A, CUL9, LAMA4, PTPN23, NIBAN1, TCF3, ACTN4, MDN1, ATP6V1B1, WDSUB1, LY6G6D, ZNF462, COL2A1, RBMXL3, FCGBP, TYK2, MDC1, MAGEC1, MEGF6, ERBB2, PTCH1

Column: cmar-10-2871.nxml--Prevalent_mutations_in_synchronous_group
Genes (7): TAPBP, ZNF462, TCF3, CUL9, ATAD3B, EGFR, MAP3K19

Column: cmar-10-2871.nxml--Unnamed_2
Genes (7): EGFR, MDC1, ZNF462, PTPN23, TAPBP, CUL9, RBMXL3
